Paper: PMC12866076
Gene lists read by software from the paper's tables and supplementary files (Rummagene). Names were converted to human gene symbols, whatever the organism studied; row order is not kept.

Column: 13020_2026_1334_MOESM6_ESM.docx-0-Gene_names
Genes (5): BDNF, CREB1, IL4, IL6, NTRK2
